Paper: PMC4791598
Gene lists read by software from the paper's tables and supplementary files (Rummagene). Names were converted to human gene symbols, whatever the organism studied; row order is not kept.

Column: fimmu-07-00100.nxml--Gene
Caption: of GvL and GvHD, the dominant repertoire of autosomal MiHA needs to be discovered. HA-**1**  HLA class I- and II-restricted autosomal minor histocompatibility antigensAKAP13MYO1GHMHA1KIAA0020TOR3AC19ORF48TRIM22PRCPSSR1WNK1TRIM42KIAA1551HIVEP1NISCHUGT2B1CENPMSP110BCL2A1UGT2B17P2RX7CTSHP2X5TYMPAPOBEC3BARHGDIBBCAT2EBI3ERAP1GEMIN4PDCD11ZNF419FUCA2TEP1HEATR1NUP133SONSWAP70TRIP10SLC1A5HMHB1HMSDDPH1GeneMTHFD1LY75SLC19A1PTK2BMR1CD19PI4K2BZDHHC12
Genes (48): TRIP10 ZDHHC12 RESF1 FUCA2 SLC1A5 P2RX5 GEMIN4 CENPM TRIM42 HEATR1 SSR1 TRIM22 HIVEP1 CD19 NUP133 MYO1G PTK2B ARHGAP45 PUM3 TOR3A TYMP BCAT2 UGT2B17 TEP1 DPH1 PI4K2B WNK1 LY75 SWAP70 PRCP CTSH APOBEC3B ARHGDIB PDCD11 BCL2A1 EBI3 ERAP1 MR1 ZNF419 SP110 SLC19A1 HMHB1 P2RX7 AKAP13 SON HMSD NISCH MTHFD1
